Gene lists read by software from the paper's tables and supplementary files (Rummagene). Names were converted to human gene symbols, whatever the organism studied; row order is not kept.

Genes (2236): MGST3, HLA-DRA, RNF38, POLR2F, QPCT, VPS13C, CMPK2, TRIM8, ANKRD46, ZDHHC20, TMEM160, KHDRBS1, RAC3, PAF1, ARRB1, RIDA, NDUFS6, ALAS1, EPB41L3, FUCA2, SON, COTL1, GOLT1B, NUCKS1, ACOX1, AKAP8L, SLC45A3, ARID1B, FOXS1, GPD1, UNC119, UBR2, PSIP1, NBR1, VSIG4, HERC6, SECISBP2, GPR171, RNF20, HCLS1, HAX1, CFP, ACSF2, ARHGAP18, PPBP, UBXN6, IFT25, TMEM14A, SRGAP1, VIRMA, TUFM, LITAF, ACSL4, CASP3, EIF2A, CACUL1, NKTR, WASHC4, ANTKMT, MANEA, RBM19, RABAC1, GNB5, HSPD1, CLCN7, PARP4, FBXL15, TOR4A, SESN3, LONRF1, MBIP, CD37, ERI1, PTTG1IP, AUP1, ATP2A2, G6PD, PRCP, CKB, SC5D, IDH3G, SOS2, RSBN1L, TLR2, MCM10, CREM, AHNAK, EFL1, TNIP3, NDUFAF2, H2AC20, BROX, SKIL, MAN2A2, VLDLR, PIK3AP1, FNDC3A, HK2, NAGLU, AKAP9, PRDM1, TP53INP1, CCDC9, NOP53, RSRP1, NAP1L1, VASP, TSPAN14, APPL2, MMP19, TNFAIP8, HSD17B14, PIGP, CDIPT, TRIP11, NFIC, CSNK1G3, RSPRY1, HAAO, SLK, PPP1R3E, EML4, INSIG1, PEX26, DESI1, VPS18, ANKRD44, UBR5, IFIT2, HSPB6, STK40, BIRC3, ATP5F1D, TIMMDC1, PSMC4, NSMCE1, OXR1, TESK2, CUEDC2, NDUFS5, NFKBIE, HACL1, TCOF1, PKN2, MYSM1, C19orf12, EIF4A3, CDK4, RPS6KA5, ZNF706, CYBA, BACH1, ANKFY1, PTPN18, LGALS3BP, ADAM28, MAEA, COG1, HIF1A, TSLIG3C, RPL7A, DICER1, MRPL52, SSR1, OGA, PARN, CFAP298, FGD2, DRC12, AIFM2, ABHD3, UGP2, ERGIC1, HACL2, POLR2E, UPP1, RAB31, MIA3, PIGT, SLC6A6, CARD6, SIGMAR1, PRKAA1, MDK, FOS, CHFR, IGSF6, GPD1L, TNFSF10, GLMP, CD80, BDP1, LAMP1, PECR, MEPCE, SPRED1, SCPEP1, FUOM, ZFYVE16, STX7, SGPL1, GSR, AMBN, NT5C2, SRSF7, RPN1, USP18, MANF, CREB3, TDG, FHIP2A, OSBPL8, PSMA4, SSH1, TCIRG1, YIF1A, CYB561D1, FAM151B, KIF1B, TREX1, FBXL5, ZNF622, ZCCHC2, SLC25A36, RNF217, EXOSC7, TRIM36, HMG20A, OLFM1, GPX4, FNIP2, SPSB2, HERC5, CAB39L, STAT6, NUP37, LATS2, RBBP7, HSDL2, GPX1, PRR14L, HADHB, CMBL, ATF3, ANG, ARMC10, HCST, FAM177A1, SLC25A28, ARL6IP1, CD47, NAPEPLD, GAPVD1, NCOA2, LSM4, MYO1F, RGS19, THAP5, NAA38, MRPL28, EMP3, PCMTD1, KRTCAP2, TAOK2, RAB1A, COA6, NCK2, ARHGAP31, TRIM25, PPP1R15B, RSAD2, DAB2, PRKCSH, CD48, COP1, JDP2, FAM111B, DBNDD2, PPP4R2, PLEKHA2, SYNJ2BP, SHTN1, PNPLA2, TOM1L2, SNX9, RASSF4, GAS7, TXNIP, TLK2, SERPINB1, SNX10, SUPT4H1, UQCC5, SAMM50, NT5C, UBR3, TASOR, SLC61A1, OXCT1, REEP5, GFUS, DMAC2, CRTC3, GCK, FCER1G, CCRL2, NIPSNAP2, POP7, CBLB, KLF13, GMFG, GPNMB, HDAC5, COLGALT1, STX4, SRSF4, SRI, ACTN4, CST3, NDUFS1, AMIGO3, BHLHE41, CKAP5, VEZF1, TST, PRKCE, TMEM86A, MTERF3, ATP6V1B2, RPRD2, TLNRD1, GCNT1, HSD17B4, EEF1AKMT1, ISG20, TMEM63A, POFUT2, GRK6, FOXN3, CYCS, NFKBID, CD40, IFNGR1, LAMTOR2, ITGA2B, SPRYD7, DYNLRB1, GOLGA4, RAP2C, PARP9, BAZ2B, ATP1A1, EIF2S1, RAB11FIP4, TRAPPC4, METTL1, SMAD4, MCOLN1, NPTN, CERT1, ACKR4, GLRX5, GLTP, SAMD4A, ACP4, CHURC1, MRPL41, DNASE2, ZFHX3, ST3GAL6, B3GLCT, SNRPF, GBA1, ZFYVE21, RAB11B, ZC3H11A, CTBP2, PAQR8, SIGLEC1, PPP2R2A, ANKRD17, YPEL3, AGA, PKN1, ACADL, FYN, RIGI, PDE4B, RAMP2, APRT, MNDA, SASH3, NAMPT, ANXA4, DUSP1, NPC1, PCMT1, RPS6KA3, ILF3, UBP1, EEF1B2, DENND2D, DHX58, TNIP1, CCL5, ARHGAP25, SAMD9, SAV1, TMEM50A, OTULINL, ADCY4, PPP2R5C, COMMD1, PLSCR3, KYAT3, RAC1, PSMF1, POR, BAD, A2M, TM2D1, GLCE, AGPAT2, PQBP1, RPL27, COX8A, ZBTB7B, REV3L, TNRC6B, U2SURP, SLC1A3, RAB1B, FCGR1A, SECISBP2L, MAPK3, RIN3, YIPF3, ENTPD7, FUCA1, PTGR3, FKBP8, REPS1, VPS26C, TIMM13, LYN, HSD3B7, MGMT, TMEM70, RSF1, CCM2, LYAR, CFD, SERTAD3, PMP22, N4BP1, NDUFS8, LENG8, MED7, TRMT11, PTGR1, CXXC1, ZBED1, SLC5A10, SPTAN1, DLGAP5, TRAK1, TMEM47, NLRP3, FEZ2, ECHDC2, DOCK10, ABCC5, S100A9, PSMB9, RMND5B, AKR7A2, CFLAR, PPP1R13B, IDH2, TECR, THAP3, MMGT1, USP10, OXLD1, KHNYN, FAM76A, RO60, LMO4, RASA1, TNFAIP3, INPP5F, RABGGTB, CALM2, GPD2, FRMD4A, PCNA, RCL1, B3GNT2, MLLT10, WSB2, IL1RAP, SLC25A17, CPD, CLEC2B, SIPA1, TGIF2-RAB5IF, TPST2, IRF7, ANAPC16, DBI, PTBP3, BCL7C, ATP6V0B, MBNL1, PLA2G7, ABHD2, ARHGDIB, BRD3, YBX3, CXCL2, DYNLL2, MEF2D, NFKBIL1, HDGF, DMXL2, SCIN, CASP7, RPP38, ADM, SNAPIN, DCXR, YIPF1, RAF1, HBP1, MROH1, BRD2, EMILIN2, PLXDC2, PDLIM5, FAS, SMAD2, MCMBP, CAMK2D, SLC25A33, AKAP7, FECH, PARP3, ATP5F1C, MED15, SRRM1, EMC8, GOLIM4, NCKAP1L, PRKACA, LSM2, PADI2, FOLR1, ENKUR, OGFOD3, ARHGAP21, MAP7D1, UBTD1, UTP3, NRIP1, ATAD1, MRPL12, RPS6KC1, CDA, LRRC59, AP1S3, PEX10, NKIRAS1, CCDC186, PDLIM7, LAS1L, POLG, AOPEP, PDXK, PON1, POLR2K, SLC71A2, ID2, CLEC7A, ZNF580, CMTM3, UBE4A, DDA1, AHI1, MAFG, CNNM4, NUCB1, WBP1L, HK1, TMEM87B, GLIPR1, VCAM1, SHFL, DGKD, ISYNA1, UNC93B1, YIPF6, RHOH, PARVG, CAST, VHL, PIP4K2A, HERC1, RASGRP1, EZR, MYH9, GALNT10, B9D1, CSF1R, PLD3, ECPAS, PSMA3, STOM, RENBP, MIIP, ANKRD50, IFI30, PRDX3, PDE12, MEA1, GSTO1, CHIC2, STUB1, GPR84, MICU2, DARS1, IRF3, CD274, UBE2T, UBE2L6, ABHD12, MCM7, PLAUR, TXNRD1, SMIM19, AFTPH, AVL9, ZNF322, ARHGAP9, TSSK4, LONRF3, TCF25, NAGA, GATAD1, AGPS, CASP10, KMO, RPP25L, HDHD3, ALDH2, SFSWAP, SLC41A2, PLAC8, TMEM92, SPCS3, C1QA, SLC35C1, NFE2L2, CBR3, ACAT1, CSNK1A1, WARS1, COPA, USF2, TMEM156, NDEL1, COX15, TWF2, NDUFS7, MAT2B, PARP11, RAB9A, PRR5, TRPM7, MFSD12, LRRC8A, SLC23A2, C1orf174, EPRS1, NFKBIA, PHACTR2, MINK1, UFL1, STIM1, RUSC1, NECAP2, STAT2, ARHGEF4, ZNF277, CRBN, MOV10, TRAFD1, PRDX4, USP8, ELOVL5, AKR1A1, BBS4, DLGAP4, EIF4EBP2, ANKRD28, EIF4A1, KIAA2013, HNRNPU, TGS1, ZNF217, SMPDL3A, DCAF6, ABCE1, PSMA6, WTAP, RPL10, ATP6V0C, PSMB8, TRAPPC3, ZNF358, ASCC1, TBC1D9B, PSMD7, PICALM, IKBKE, PTPN6, BMP1, NDUFB7, RFX1, SRP68, UBL4A, PHF11, FNBP4, TRAPPC5, TSTD2, DMAP1, ARHGAP1, NFKBIZ, PIK3CB, MRPL34, PIK3R1, IRAK2, PINK1, GIGYF2, ATXN7L3B, CCDC32, ATP5F1A, IGF2R, QRICH1, MITF, B3GNT3, SPAG8, SRRM2, KDELR3, ATP6V0A1, MIB1, TMED3, SLC35F5, DDX6, PKIB, MAP2K7, GALNT1, EIF3D, TRUB2, ETHE1, HAPSTR1, CHMP7, BLOC1S1, RGCC, TM2D2, POLR1D, DENND2A, EIF2B2, ARHGAP35, RNF181, NEK7, ANTXR2, PLAGL2, ACO2, P2RY14, MT-CYB, LAMTOR4, ZBTB38, CPNE3, POGLUT1, FKBP11, CCPG1, GRB2, TANK, KLHL24, AGFG1, ADORA2A, WBP1, NSD3, TRIM14, COMMD3, COLEC12, OSBPL11, MREG, PNISR, ZBTB35, YY1, HERC2, PPT1, KLHL21, DNMT1, IL27, ITGA4, LARP4B, EDEM2, DPP7, ARPC2, RBM12B, FLOT2, HNRNPA2B1, ECD, RPA2, POMP, PFDN2, ATP2B4, ABHD17B, PGAP1, ACRBP, IFIT5, TAF7, HACD4, CAMK2G, ANKRD10, KIAA0513, WDR91, SOD2, CTSH, SRSF5, AGAP3, JOSD1, XPR1, GSDMD, SLC49A3, CD86, SLC25A24, CDC50A, HRAS, ISG15, RPS6KA1, TFEC, DHRS7B, MRPL10, ADISSP, CLCN5, DGKZ, SH3BP2, GGH, IVNS1ABP, ENDOG, NIBAN1, PI4KA, BCAT2, FKBP2, CDKN1B, HRH1, RAB21, SUCLG1, PRXL2A, UBE2S, ATP2B1, PGAM5, PLGRKT, DDIT3, MTMR14, TIMP2, BLTP3B, C19orf38, PAXX, KRCC1, TMEM134, TNFAIP2, DUS2, GTPBP8, HSH2D, CCNY, NFAM1, ARF6, APBB1IP, SLC16A3, EPS15, IMP4, ACOD1, SLC11A2, HSPA5, AK4, GCLM, ROGDI, GPN1, CRNKL1, ASPH, PSMA2, TSPO, CREBRF, CLEC11A, TMA16, CHCHD4, SRGN, SLC3A2, EDEM3, PTPMT1, PPP2R5A, MAP1LC3A, NOTCH2, SGMS1, TCP1, ADH5, ARHGEF10L, SART1, ARID1A, LTA4H, ZDHHC24, STARD3, SRPK1, DVL3, ITSN1, UBTD2, RAB7B, ANAPC13, TMEM51, COL15A1, EIF4A2, NIBAN2, KLHL18, PIK3R5, CLPP, FLI1, RGS4, MAFF, TRIM38, FAM50A, LXN, ATP5MC3, POLM, SLC25A1, RNF149, CHORDC1, THAP7, SUN1, ZNFX1, CXCL10, VIM, GOLGB1, PLAAT3, NT5DC2, PPARD, CISD2, BPNT1, DNAJB1, HHEX, SGSH, PPP1R18, LEPROT, FBXW11, EXOC1, ABR, TRAF7, ARHGAP45, GNAI2, MPV17L2, H1-4, ANKRD13A, TRIM22, FXYD6, CYBC1, TKT, RBM18, CORO1B, SMC4, SEC31A, DSC3, NQO1, FCN2, PSME1, TAP1, RHBDD1, DUSP28, TLN1, CRYL1, MFAP3, P3H1, PEPD, GYG1, BTBD1, MPP1, NDUFB8, PDE3B, SMIM26, TTLL12, ACSL3, RNPC3, TFRC, TMEM11, WDR81, SYS1, CYTIP, FMNL3, NIT2, CNOT6L, TSPAN3, DYNC1I1, CAMTA2, TENT2, PGLS, MGLL, ASXL2, CDK5RAP3, TMC8, PDCD4, UBL3, SEMA4D, RNF213, FHL3, ATG16L2, SPI1, COMMD6, CCDC82, HNRNPH2, SIVA1, SREBF1, TMEM9B, SIAH1, THEMIS2, METTL23, UTP23, MED11, PML, RETREG2, SDHB, CCDC22, CCDC142, TRPV2, ROCK1, EXOSC4, REX1BD, ZBTB33, CGAS, EIF3G, GTF2H5, DOCK7, NECTIN2, HPCAL1, RPTOR, GALM, GADD45A, DDIT4, CHMP5, CAP1, CDK7, C14orf119, KMT2C, KMT5B, RECQL, ITIH5, NDUFA9, ACOT4, MORC3, FCN1, SLC38A10, ELK1, RNF115, SLC75A1, ATP6AP1, SMOX, RCAN3, GPR180, ECHS1, PSMA5, GRHPR, C9orf152, RIC1, COMTD1, S100A4, CTSZ, MBTPS1, NUFIP2, NAAA, CNNM3, CNRIP1, EMC6, UBAP2L, CIRSR, UNC45B, EIF3A, LMNA, PPIL4, NCF1, MOCS2, IFI44, SLAIN2, CASP8, TBCC, BCAT1, PTPN12, PSAP, SPEN, IDO1, TMEM222, DUSP5, COPG2, RAC2, ECI2, CSNK1G2, RPS11, H2AJ, ECHDC1, HDAC1, U2AF1, PCCB, LDLR, ZFTRAF1, STARD3NL, YME1L1, UBASH3B, FGR, TMEM237, GRN, ETV3, DDRGK1, PAFAH1B3, XPA, SLC12A6, ATP5MC2, H2AZ2, NDUFS3, MTMR6, CTDNEP1, TCP11L2, IFI6, RIPOR1, PRKCD, OGFRL1, EPN1, LANCL1, GPR137B, ERCC1, PIK3CG, ACAT2, SMAD9, RNF166, ZFP36L2, MRTFB, DYNLL1, SPSB3, SPAG1, IFIH1, PDS5B, B9D2, NDFIP1, UQCC6, SLU7, DALRD3, NAA50, NKG7, PACS2, SNAP23, TMSB10, SF3B1, SSBP4, FLOT1, SDF4, ENY2, BST2, CTSD, SDE2, ST6GAL1, EEF2K, ZEB2, CD163, CENPH, LAPTM5, TRIM56, UEVLD, MSN, PDCD1LG2, NFKB2, PNPT1, RAB32, UBAP2, TMOD3, TPST1, YIPF4, NUDT2, TESC, CLASP2, EBP, DYM, OSBPL1A, MON1B, USP15, PFDN1, DGUOK, NDUFB4, TMX4, UTP6, BTG1, ASAH1, PPP1R11, COQ2, DCTN2, HVCN1, MAP4K4, PON2, HMG20B, PRKCQ, RBM8A, SGK1, ZC3H18, SPP1, AHCTF1, MAZ, SYAP1, ACP1, TM6SF1, TASL, CRTAP, TPP1, MICAL1, RARA, TOR3A, CNIH4, GDI2, CHD3, ZFAND2A, PRDX2, LAMP2, EPB41L2, RIOK3, LACTB2, MDFIC, SEC23B, VAMP8, ALCAM, PXK, PPFIA1, MED13L, ATXN2, APPL1, PEDS1, CCDC107, PFN1, GLB1, ADSS2, EBNA1BP2, LRRC47, PDE6D, ATE1, ZBTB7A, DPH3, NIN, MRPS9, CCDC47, CYFIP2, PLCL1, C1orf52, SLC46A2, TOB2, TAF1D, MID1IP1, ZNF385A, DDHD1, RBM5, MRPS15, PET100, ATP11A, CREG1, FKBP15, MEF2A, USP1, PPIP5K2, PBXIP1, SCARB2, ATAD2, HSPH1, DBR1, EIF3J, ZC3H6, VPS11, VDAC3, UQCRC2, RNPEPL1, CPSF3, MOSPD2, SP110, TCF7L1, CAVIN1, RABEP1, LYZ, TUBB4B, ETFB, PYCARD, MCCC2, IFI35, ELF4, EIF2AK4, LIMS2, CEBPD, MAX, EHD1, ZCCHC17, CAPG, CCDC28A, OXSR1, SIRT7, SH3GLB2, PLEK, BIN2, SLAMF7, UBAC1, PTPRJ, SYNE3, SSBP3, ABCF1, YTHDF2, FLVCR2, NQO2, H3-3A, NR2F6, KPNA2, STX12, RNF170, DDX17, NFKB1, ELL2, STAM, PNP, ARFGEF2, RHOA, SETD3, ATOSB, RETSAT, FBXL3, PTGER4, EFR3A, GNPTAB, UBQLN2, ATP5PB, CSPP1, PMAIP1, TRAF3IP3, CYP4V2, RAP2B, SMC6, HADH, ERO1A, UBALD2, SEC14L1, SLC7A11, KARS1, RGS10, ACAA1, EPB41, DRAM1, AXL, TBC1D10B, RDH14, ESYT2, CIAO2A, OXA1L, KLF5, NTN4, AGPAT5, EPC1, FGD4, CUTA, PARK7, BLVRB, TNF, CA13, YWHAQ, FAIM, TYK2, WDR54, PIEZO1, NME2, COMT, KLHL36, TIPE2, DHRS11, COX19, ETV6, POLR1F, PLCL2, NECAP1, PTPRCAP, SMARCC2, MTCP1, ANXA1, WDR1, ARID4A, GRINA, CSNK1G1, PUM2, PYCR3, KLHL28, FUT8, EPSTI1, GRK5, PLEKHO2, RPL36AL, GNAQ, TRIM59, PLK2, CDC42BPA, LNPEP, SAP30L, UBE2J1, PSMD14, ELOVL7, PAK1, CUX1, TCF4, HIBADH, NECAB3, NIT1, TGFBR2, KLF3, NEK4, GALNT2, YPEL5, PHYH, C2CD5, RPAP2, TFB2M, CORO1C, RRAS, IFITM3, MOB4, FABP3, MSR1, SPG21, SLBP, HADHA, ABCB10, LMAN2, ELMO1, H2AZ1, TRIM28, STAT5B, JAK2, ADD3, IQGAP2, ANXA2, SDCCAG8, SUMF1, MYO9B, A4GALT, DAGLB, CEBPZOS, RPP21, CNP, BSDC1, IFNAR1, PSMB2, BNIP3, EEF2, CHCHD6, KAT8, PHF3, SCIMP, IQSEC2, TSPAN2, GALK1, ZDHHC3, CTCF, MAN1A1, UBTF, LMBRD1, MGA, ATP1B1, MPG, LGALS3, MRPS14, EFHD2, RNH1, COPS7A, FBXO39, SMPD2, GGA2, DDX60, DUOX2, RANBP10, SERTAD2, SLC25A3, OGFOD2, GNB1, S100A10, LY96, PEF1, PHF20L1, TNFAIP6, RNF144B, PPA2, GPR18, MAP2K1, JOSD2, CALCOCO2, LDB1, OCSTAMP, ZFP36, PRKCB, CYBB, CHLSN, ADAM10, ARRDC4, ZNHIT1, PSMB10, GALNT11, NNT, EVI5, MX2, STX11, AHCY, ACADSB, BPTF, KYNU, NME1, CYP27B1, LMAN1, STX1B, MOSPD1, CSTB, MSRB1, RIMOC1, DENND10, SDHA, CAMK1, EHD4, EVI2B, RCOR1, NR3C1, BRI3, NDUFV3, FEM1C, HERPUD1, RHBDD3, PRKAB2, CD52, NDUFV1, TPRG1L, PSMD3, RETREG1, EIF3E, DDI2, IL18, HES4, HILPDA, MARCKS, MLEC, CRYBG3, COX5A, MAD2L2, CYBRD1, RNASEH2B, MAP3K3, USP47, KLHL5, NOL10, STIP1, PTGES, BAK1, SCD, TIMM8B, FUNDC1, PPP1R35, SIRT2, CHD9, MT-ND2, DAAM1, FAM120B, CPPED1, ATG2A, AP1G1, RABGAP1L, VEGFB, IFRD1, SP3, LCORL, HMGN3, YWHAH, CYP1B1, STX10, GNG2, STXBP1, ARGLU1, CD9, CEP290, MRPL17, PTP4A2, LAT, VCF1, METTL8, SHARPIN, CASP1, TBC1D17, DCAF5, TUBGCP2, CALU, SOX4, METRNL, WASF2, AMPD3, SLC2A13, AP2S1, ENG, TRAM2, NOPCHAP1, CIART, RPL11, CRK, NAPRT, ABCA3, BCAP31, LMNB1, CSGALNACT2, RELL1, SETX, EIF3F, XBP1, NIPAL3, CNPPD1, SKI, ARL5A, EIF3L, NUDC, PARP12, SEL1L, RAB8A, IL1A, ABI1, C2CD2L, UTRN, COMMD5, BID, CEP20, TFG, NADK, WAS, ITPRIPL2, ATG4C, SS18L2, MSMO1, TGFA, ANKHD1, MBOAT1, PRRC2B, SLC43A2, IQSEC1, TGFB1, BTBD6, ATP13A3, LRRC14, SPG11, ILKAP, NEK6, ESD, CXCL8, TXNDC16, TSC22D4, SVIL, GSTK1, S100A6, NEMF, CSRP1, ETV7, NAT9, HEXIM2, TERF2IP, TGFBR1, MYG1, SLC25A5, MAPK1, KIZ, ACADVL, CHCHD10, MVP, VPS28, ORAI1, NPL, KDELR1, DZIP1L, ALKBH7, LMF1, DYNLT3, HSD17B8, GLA, RUFY1, SPAG9, SIK2, DCBLD2, DENND4C, RNF169, ITCH, USP4, ACAP2, WASL, AHSA1, ADNP, CYP7A1, CCL3L1, ITGAL, ABHD17A, MDH1, ZNF511, GGA1, FABP5, NFATC3, ACSS1, ZNF251, CLIC4, ENPP1, CAPN1, SLC9A6, PARP14, SPTBN1, TMEM60, RESF1, UQCC2, VPS37B, TMEM243, MGST1, VAT1, VAV1, SYNGR2, GAK, TMEM43, SLC66A1, IFIT1, PGP, MRPS18B, KIAA0930, TM2D3, SAMHD1, ZFC3H1, RP2, MAPK7, KATNBL1, P2RX7, TMEM203, TSPAN13, ARFIP1, MCEE, RNF4, AVPI1, GNG11, NLRC5, METTL26, SMC1A, REST, CNOT1, VMA22, ADGRE5, CDC5L, PNN, FAM20C, PLXNC1, PLA2G2D, PPIG, COPS2, MCRIP2, CHD8, RNF19A, SURF4, LAP3, LTBR, DNAI3, DCAF7, TBPL1, CYB5A, ZFAND3, TNFRSF21, HCFC1R1, THAP11, CHPT1, ACTG1, PNRC1, RNASEH2C, ENPP4, NUMA1, POLE3, TOR1AIP1, STXBP5, STAU1, ZCCHC8, HSBP1, FAM32A, FYTTD1, CCNDBP1, DOK3, NAXE, RPL23, TBC1D2B, TERF1, ATP7A, RNF123, GLUD1, CD44, MAP3K1, TIMP1, WDR45, ACADS, PLEKHF2, ZC3HAV1, PLD1, STRIP2, EMD, ATP6V1E1, CTSF, FNTA, RASA2, ZDHHC9, OTUD4, VMP1, SPRING1, RARS1, FAM91A1, ZC3H12A, OTULIN, TYSND1, RAB2A, EIF3H, ATP6V1C1, VCAN, BMP2K, NGLY1, HNMT, SDC4, DAG1, ITGB5, SMARCA2, SNX6, RNASEH2A, LYST, SLC46A3, ORAI3, AP2A2, RHBDF2, PPP3CC, GPR108, WARS2, TMEM254, ANKRD37, TRAP1, MSMB, FOXO3, PARM1, CORO1A, GSN, NUDT14, RING1, TNFSF12, TMEM59, SHISA5, SETD2, EXOSC1, MCRIP1, ASAP1, BAX, HIPK1, DAXX, ARG1, UCP2, HSPA13, DPY19L3, APOE, CD82, GNB4, GNA15, MKNK1, S100A12, ANXA5, DDX39B, RAD9A, TTYH1, GLIS3, ATP5F1E, REEP1, CTTNBP2NL, SAP30, VPS4B, CYB5R1, GNL3L, TPM4, RELB, NUBP2, MNAT1, ACSL1, OGFR, ADGRG6, EPHX1, NDUFB11, MANBA, SMC2, DNAJA1, MOB1A, RNF126, EIF4E, LIMK1, SLC4A7, AP3B1, SNRNP25, ALG5, PIK3IP1, ATP6V1F, TMEM120A, MAF, GPANK1, DDX55, SH2D6, EXOC2, NCSTN, PHIP, LRRC8D, PRAM1, CEP83, DTX3L, CSF3R, SYNE2, GMFB, ENSA, LARP4, CLEC5A, RTRAF, UAP1L1, TPMT, UBR1, TNFRSF1B, UBQLN1, IRAK3, FAM149A, PCBD1, PIH1D1, ACADM, COX6A2, TMEM131L, BAZ1A, YKT6, NCOA1, ARSG, SGPP1, PRR5L, LIPA, CCR1, IFI44L, GEMIN7, GPI, SAFB2, CKS1B, POLR3D, MSH2, IL4R, NCF2, GALK2, RRP1B, RHOG, STAT1, DEDD, HK3, TBC1D9, IPMK, RMP64, SCAF8, ITGAM, IL10RB, TMEM106B, TELO2, COX7A2, NMI, PLAC9, MCUB, BCL2A1, SLC31A2, VCPIP1, MBNL3, TCF7L2, CDC42SE1, AFF1, SNW1, CCNL1, CYB561D2, COQ10B, GATAD2A, SNAPC1, P2RY11, LRP1, NUPR1, LRCH4, CXCR4, APOBEC3B, SCAP, DPP3, CIAO2B, DRAP1, PIKFYVE, HYPK, CAT, RBKS, CTSA, SLC8A1, FAM8A1, STK16, LAPTM4A, MIMS2, S100A11, SLC36A4, MMP14, DTX3, RBM47, EVL, SARAF, TAPBPL, RPL8, TMEM141, ZC3H12C, TNFSF13B, TMEM65, PLP2, PRDX5, DNAJC24, MYO1D, TMEM223, TSEN34, PSMB4, SLC26A6, SLC10A3, CHID1, CANX, VPS72, GLT8D1, MAPKAPK3, SUN2, IER3, ARG2, DHRS3, SUSD3, AOAH, YLPM1, SHC1, RXRA, SRXN1, DNASE1L1, CREB3L2, VSIR, REEP3, CARD9, ZNF75D, NAA10, ARRDC1, CTNNA1, CD68, ZNF148, RAP1GDS1, SLC7A7, TMEM87A, DOCK4, LGALS1, CALHM2, ZNF800, CCNG1, SLC25A6, H6PD, COQ9, CD84, IL23A, RDX, BTK, YBEY, PCYOX1, UGGT1, SUSD6, MKKS, ABRAXAS2, GPAT4, PPIB, TNFRSF1A, ZCWPW1, WASHC3, C2orf68, APC, SLC11A1, GTF2I, UBE2R2, NDFIP2, EDN1, HMGB2, S100A8, ARF5, ITM2B, SLC16A6, BATF3, NBN, C12orf57, TTC3, NDUFB2, ELOVL1, CD14, CPNE1, OAS2, DHX29, DCLRE1C, MTSS1, GEMIN8, PRP4K, APH1A, CYP20A1, MBP, IRAG2, TBC1D15, MKNK2, MGAT4A, CYP51A1, AGO3, RMND5A, NAE1, ZNF512B, MX1, VEGFA, PPARG, BLVRA, STEAP3, CCDC50, LPIN2, TENT4B, ARRB2, TSC22D3, TRAPPC2, GTF3C1, ACVRL1, FYCO1, ZKSCAN1, WDR44, SLC29A1, KCTD6, APMAP, POLR2B, ARL6IP5, FTL, CFAP36, ZC3H7A, WNK1, TRMT112, CD53, MDM4, TSHZ1, SPINT2, ATOSA, HSPA8, S100A13, CEP44, ZSWIM6, TFEB, PTPN1, LRRFIP2, TMEM97, MYCBP2, NDUFB10, DOCK2, RUNX1, ELF2, AP1S1, UBE2Z, DECR1, LBR, PYGL, UBXN11, NCOA4, FCGRT, SLC50A1, GABARAP, GGNBP2, CNN2, ZNF664, COXFA4L3, MLF2, THYN1, CALHM6, NDRG1, C5AR1, PIAS1, FBXO9, NENF, PSENEN, ITPR2, RNF135, ACSL5, TMBIM6, TMEM205, PLEKHA3, EPCAM, IK, ETS2, B3GNT5, ITGB2, ATP5PO, NRP2, PIM3, SH3BGRL3, AKT2, RAB18, IRF1, TXNDC9, DPP8, ZFP2, CNPY3, KPNB1, SMIM14, RASSF1, TSPAN31, FBXO32, LRRC57, TMEM50B, FMC1, GOLGA5, GCHFR, FBXO33, ZNF787, C11orf68, NFYC, RB1CC1, HMGN2, ERG28, RHOQ, CIC, CRLF3, SDHAF1, ICAM1, NR1D2, ZNF106, UQCC3, USP25, TSR3, LRPAP1, NUB1
Column: pnas.2201288119.sd03.xlsx-Sheet1-Unnamed_19

Paper: PMC9171760 (part 2 of 8)
